Gene lists read by software from the paper's tables and supplementary files (Rummagene). Names were converted to human gene symbols, whatever the organism studied; row order is not kept.

Genes (9): C6, C4A, SUPT20H, C7, C5, C3, C9, C2, C12orf57
Column: animals-11-03125.nxml--ID
Caption: aerially baited zone varied between 12.7 and 90% for the different individual cats (see **Table 3**)  GPS points of the collared feral cats that fell within the baited zone, the Ikara-Flinders Ranges National Park (IFRNP), Arkaba Conservancy (ARKC) or outside of the National Park and ArkabaBaited AreaC1C2C3C4C5C6C7C8C9C10C11C12C13

Paper: PMC8614416
